Paper: PMC12110064
Gene lists read by software from the paper's tables and supplementary files (Rummagene). Names were converted to human gene symbols, whatever the organism studied; row order is not kept.

Column: cimb-47-00329.nxml-Table_1-Allergy
Genes (10): AKT1 BCL2 CASP3 GAPDH IL6 JUN NFKB1 PTGS2 STAT3 TNF

Column: cimb-47-00329.nxml-Table_1-Anemia; cimb-47-00329.nxml-Table_1-Diabetes
Genes (10): AKT1 BCL2 GAPDH IL1B IL6 JUN NFKB1 PTGS2 STAT3 TNF

Column: cimb-47-00329.nxml-Table_1-Menopause
Genes (10): AKT1 BCL2 CASP3 IL1B IL6 JUN NFKB1 PTGS2 STAT3 TNF

Column: cimb-47-00329.nxml-Table_2-Target_Protein
Genes (11): AKT1 BCL2 CASP3 GAPDH IL1B IL6 JUN NFKB1 PTGS2 STAT3 TNF
